Paper: PMC6323316
Source: Rummagene, which extracts columns of genes from supplementary tables. Genes are given as human symbols even where the study used another organism, and not in the table's order.

Column: mmr-19-02-1092.nxml--Gene
Caption: gene mutations in SW48 and NCI-H508 cell lines. All gene alterations are listed in **Table II**  Gene mutations detected by next-generation sequencingEGFRCTNNB1MEK1BRAFPIK3CA
Genes (5): BRAF, CTNNB1, EGFR, MAP2K1, PIK3CA
